Source: Rummagene, which extracts columns of genes from supplementary tables. Genes are given as human symbols even where the study used another organism, and not in the table's order.

Genes (1939): LDLRAP1, PPP1R7, ITM2B, SMIM12, PLEKHA3, NGRN, TPP1, HSP90B1, TOMM20, CFAP68, STOM, CD3G, RPL29, TIMM10B, AARSD1, ATP5PF, ZNF414, SF3B2, CORO1A, UBE2M, PPP1R11, SHARPIN, GNG10, NCOA4, TMED9, DIMT1, NBDY, COX17, RPS20, C12orf57, SRP72, KLF2, TIMM13, NDUFB11, BIN1, MRPL32, MYL6, COA6, MZT2A, NHP2, MYADM, TMEM230, MYL12B, BAIAP2L1, RPS19, FIBP, EMC6, UBASH3A, ANAPC11, TMEM147, GAREM1, HCFC1R1, TMED7, RBM7, POP4, ZNF770, SIRT7, RPL36A, ATP5MK, CDC37, TSLIG1, SNRPB2, CTSA, TMEM219, SERTAD1, CDC42EP3, CDC42SE1, NUTF2, OTUB1, LSM5, C11orf68, ATRAID, SOCS1, MOCS2, RFXANK, RPS5, MGST3, VBP1, GMFG, S1PR1, TTC1, ANXA1, FXYD7, COX7C, CALR, TMEM109, CEBPB, NSMF, BCL7C, SCNM1, GMPR2, SPCS2, HMG20B, NAXE, CTDSP1, RPL8, ABT1, MID1IP1, PPP1CA, CTDNEP1, IFITM1, JPT1, ROMO1, LARS1, MAGOH, POLD4, MLEC, FAM3A, NDUFS8, PTPN6, SIRT2, MRPS5, PGAM1, PRPS1, PSMD4, PKM, DAZAP2, UBA7, ISG20, PDE6D, IPO7, ZBED11, MRPL22, PYCARD, DBNL, CRIP2, RDH14, MED16, HSPE1, LGALS1, HLA-F, ATP6AP2, POLR2E, KGD4, RPS17, PTPMT1, ZFAND2B, TPD52L2, ANXA2R, TIMCC, CCDC174, TLN1, AIP, VIM, MTRFR, CNPY2, ADI1, KARS1, NOP10, CLTA, TMEM256, PLEKHA7, NDUFB6, RPL15, TCEA3, TRMT112, TSC22D4, MRPS26, CHMP4A, HSD17B10, ATP5MC1, MITD1, PPIA, FIS1, NIFK, VPS35, COMMD9, CHTF8, MDH2, NCBP2AS2, EIF3M, LYPLA2, RPIA, NDUFAF4, ING4, TRAPPC6A, CREBL2, CNBP, PPCS, THOC7, RNPS1, ARPC4, UBALD2, RPS24, ZNF32, PDLIM2, PTRHD1, CLPP, ANP32B, RPL35A, ZCRB1, FLOT2, DHRS7, POLE4, IMPDH2, SGF29, SDF4, PPIL3, NUDT1, SLC35A4, SIPA1, MRPL45, DR1, RAB9A, RBX1, CRTC2, BECN1, LAMTOR4, SSBP4, GLRX5, CYBA, BFAR, TAF10, COPB2, TMSB4X, SMARCD2, DEK, FAM174C, CMPK1, SHISA5, SLC25A3, RNF113A, HDGF, SPCS1, TAGLN2, CRIP1, ALYREF, CHCHD2, JMJD8, UFM1, ARPC5L, SYNGR2, POP5, CISD3, IL7R, RNASEH1, ZNF622, RPL24, CCDC59, ALDH9A1, NFIC, UBE2V1, MRPL51, FTH1, ZNF384, FUNDC2, ZYX, CD81, GSTK1, RPL9, MRPS24, ZC3H11A, H2AJ, DYNLT1, TRADD, PTGER2, ERP29, CLN3, IFI6, RPL19, ULK3, POLR1F, BRI3, POLR2I, COX4I1, SVIP, CARMIL2, ATP6V0E1, CTNNBL1, SAT2, CALM2, BOLA3, THAP11, PRELID1, TPRG1L, VSIR, COMMD6, NOLC1, RPL21, TSTD1, MAZ, REEP5, MYO1G, BMI1, AKR1B1, TRAPPC4, UQCRQ, DGAT1, TMBIM1, PTGER4, SCAND1, SMARCC2, RPL27, TMEM71, RUNX3, PMM1, SERBP1, STIP1, PCIF1, RPL37, RPL28, MYG1, DBI, CWC15, RPL27A, CD164, DHPS, PDIA6, SLC2A4RG, PWWP2A, RPS26, SEC62, RPL13A, BTN3A3, SUMO2, CDC26, SRSF8, GPS1, B2M, COIL, SAMD3, TIMM10, SNX17, OXA1L, RGS14, RAB11A, MALSU1, CKLF, M6PR, CUTA, CLIC1, ZMAT2, HNRNPU, C15orf61, E2F4, SURF2, NINJ1, HNRNPUL1, ILF2, SNRPD3, PHAX, TNFRSF14, BCL7B, MZT2B, RAB24, COX6A1, HDHD5, SLC40A1, SERPINB9, MRPL24, LSM10, ACP1, ATP5PD, STN1, RPA2, GADD45B, RPS8, UBQLN2, IDH3G, DNAJC4, HARS1, ITGB2, JOSD2, ATP5F1C, PSAP, SEC61B, RPS2, LETMD1, ABHD14A, TSEN54, ANP32E, MT2A, BUB3, PYCR2, FASTK, OAT, TGFB1, RASSF7, GPR65, GET4, PSMA4, COX20, NCF1, STMN1, SUMO3, DGKZ, IFITM3, SERPINB6, MRFAP1L1, NAA10, CNPY3, SELENOW, FPGS, PPP1R15A, MEI1, MLST8, BLCAP, TMCO1, SF3B6, KRCC1, COQ4, BNIP3, LRRC59, NAPA, CD37, TOMM22, FLT3LG, ARL6IP4, TSC22D3, CTSZ, TPM3, MRPL16, ECH1, BLOC1S2, RNF187, SIKE1, LSM6, ACAA2, RASSF5, BAG3, CCL5, NME4, ARHGDIA, PTGES3, CITED2, C18orf32, NDUFAB1, TMEM134, TCP1, HAT1, PPIH, VDAC2, AHSA1, RPS18, PRDX3, NXT1, TMEM160, ARMC10, SEC13, TMEM204, PPIB, ACD, EGLN2, S1PR4, TMSB10, DCTN3, OSTF1, GDI2, NMRK1, PHKG2, NUCB1, DDX27, RPS6KB2, EIF1, SKIC8, KHDRBS1, RPL32, SNX3, KLHDC3, NUDT21, TMEM170A, METTL9, SF3B4, TAF9, DDT, AMZ2, ICAM3, NUDC, NME1, CSK, ICAM2, PHB2, OCIAD2, FKBP2, WDR83OS, TMEM203, INO80E, PDCD5, PDCD2, CDK4, HNRNPUL2, QTRT1, BLOC1S1, EBPL, ERAP1, B4GALT3, MAL, SAP18, SART1, EXOSC7, RPL12, EMD, SDHAF3, SMDT1, PAF1, EDF1, CAPNS1, RPS4Y1, RPS19BP1, SDF2L1, RPN2, COX5B, CD40LG, JUND, CHMP1B, ZNF862, TUBB4B, GNG5, CAPG, HDDC2, CFL1, COX11, SAP30L, CFAP298, IL16, NRBP1, MRFAP1, RNASEH2C, CFAP97, UNC13D, GNPTG, LSR, SNRPE, GPAA1, RBFOX2, NOL12, ZNF428, TRAPPC3, CCNG1, POLR2H, ZNF524, HIGD1A, U2AF1L4, ABRACL, RPS13, BRMS1, SNRPB, CDC42, ASB8, CIAO2A, NTAN1, NDUFV1, PSME3, STING1, SRSF2, PNRC2, ZNF24, PPP1R18, PDHB, MEAF6, NICOL1, MRPL10, DARS1, TXNL1, YPEL3, PSME2, MLF2, TIMM17B, HFM1, ELOVL1, COA4, UQCRH, LDHA, DMAP1, PIM2, ATIC, SSBP1, TPI1, TXNL4A, PHPT1, UBXN1, TMX4, PPP1R35, ELOF1, TRIR, FDPS, SELENOK, CHRAC1, PRPF19, LITAF, SLC4A1AP, PDCD7, ARRB2, DPM3, TIMMDC1, TBCA, MRPS30, RSL24D1, PIP4P1, PPDPF, CALM1, RAB1B, COX6C, KAT8, TSPYL1, ARPC5, NEDD8, CHMP5, SSB, PCNP, APEH, METTL23, NME3, NFKBIB, SLC25A38, MRPS18B, NOAZFP, LTB, PPP1R14B, DSE, SYPL1, RAB11B, C6orf120, PSMC4, PTPRCAP, LMF2, HSPH1, PRDX6, DCK, ATOX1, STX10, TMBIM4, COMT, RACK1, TSPAN32, ARF5, C19orf53, TNF, SH2D3A, TATDN1, ERLEC1, ANXA7, TSR3, BTF3, AASDHPPT, ATP6V0B, PRDX5, UBE2Z, SNRPD1, ATP5MF, CASP4, TPRKB, RPS4X, HCFC1, WAS, IFITM2, SF3A1, CRTAP, VEZF1, GNAI2, ARMH1, CCND2, TXN, SPG21, DUT, ISG15, MRPL50, MAP7D1, MICOS10, LAPTM5, VAMP5, PNKD, RASGRP2, MRPS34, ARFGAP3, CYB561D2, SYNC, SERPINB1, TMEM14C, ITGB7, NDUFAF3, RRAGA, TRPV2, MPLKIP, EIF3G, GLTP, TBCC, OSGEP, ZNF22, IAH1, TNIP2, ARCN1, TMED4, GSK3A, CXCR3, TRAPPC5, MRPL44, RNF5, PSMB2, DDIT4, PSMC3, NOL7, EXOSC1, PPA1, LMNA, PSMC5, NDUFB8, CHCHD7, RPL41, FTL, CD99, CTSD, C1D, PAFAH1B3, DNPEP, FBXO44, EIF4A2, CDIPT, RBM15B, THYN1, SEPHS2, CALM3, UBE2S, PSMA3, CSDE1, NDUFB10, NELFE, MRPS23, RAMAC, SH3BP1, PLIN2, DYNLT3, MGAT1, RCN2, MYDGF, S100A11, RPL30, RAB4A, COA5, NACA, RPL26, HIKESHI, RASAL3, CCDC57, PDAP1, CS, TRIM69, KLRG1, IMP3, BRK1, RBM48, PSMB1, EIF4EBP2, CCDC12, CLNS1A, NDUFA6, NDUFB9, EEF1B2, MAPK3, RAB29, ECHS1, TRAPPC1, GZMM, ANAPC15, SMIM10L1, COPS5, MRPS33, LAMTOR2, RPL23, XPA, FLII, SEM1, OAZ1, LSM2, ERGIC3, ACTG1, MYL12A, TIMP1, COX7A2, MIF, PDIA4, PDCL3, MBD1, EMG1, PSMD3, TBC1D10C, GTF3A, FKBP1A, AURKAIP1, RPS25, GPR183, ATP5MG, HMGN1, KLF6, ELOB, RNF7, PHB1, VPS28, HNRNPK, UXT, HNRNPAB, ATG12, HDAC3, SQOR, NDUFA8, GTF2A2, MRPS18C, FAAP20, BANF1, RPS27, IRF2, ARL2BP, HMGN4, TRAPPC2L, GLIPR2, EEF1A1, RPS9, DPP4, DUSP2, AAMP, SURF1, PBDC1, CBX3, TCEA1, NAA20, ATP6V0E2, PYURF, HACD4, APEX1, RTF1, PCBP1, CTSS, PLSCR3, RGS19, ZNHIT1, HINT2, MCTS1, KRT10, HTATSF1, CCT6A, ARHGDIB, TAGAP, NSMCE1, MKRN1, ZNRD2, CD3E, PPID, TAF15, CCDC28A, SSU72, ADRM1, TMEM14B, TMX2, APOO, HNRNPF, ENO1, CYSLTR1, ST13, POLDIP2, GIMAP5, EMC10, SYTL1, PSIP1, ASCC2, B3GAT3, NOSIP, NDUFA2, ENTR1, PRDX1, CAMLG, SLU7, DSTN, ITGAE, RPS3A, UQCR10, EIF6, ACADM, RPS7, MRPS16, CDK2AP2, SYF2, RABL2B, ENY2, SRSF3, CDKN1B, NDUFB2, PATZ1, GPX4, BSG, H3-3A, INTS11, RPS23, IL32, RPS27A, UCKL1, UBXN11, BACC1, DENND2D, DDX54, TUBA1C, EMC7, MPI, SDR39U1, SZRD1, TMEM126A, HLA-B, H2AC20, TNFSF10, MRPL41, AP1S2, RAB5B, RBM8A, CASP1, MRPL4, MEA1, ABRAXAS1, DCXR, STMP1, SLC75A1, NAA60, PARK7, LGALS3BP, ANP32A, MPC2, BCL2A1, MAPRE1, HCST, WBP2, NUCKS1, MDH1, LTAP1, ADIPOR1, SH3BGRL3, LRCH4, WBP1, EIF2S1, SUSD3, SNRPC, SMPD1, VDAC1, GIMAP7, TOB1, AK2, SRSF5, DERL2, PFN1, THRA, CMC1, BUD31, RBM22, GUSB, NUBP2, SATB1, CANX, IGFLR1, IL12RB1, MRPL36, BBLN, POMP, POLR2L, PDIA3, FBXL15, EID1, TMEM258, CCT3, COX7B, DDOST, OSTC, RPL10A, CDKN2AIP, ARPC1B, ADAM8, MANF, RPS12, PSMB3, SEPTIN1, COMMD7, ILK, GIMAP6, GHITM, MRPL17, RNF167, ATP5IF1, TRIM28, SF3B5, ARL4A, PEPD, CCDC107, STMN3, ORMDL1, SLC25A5, CORO1B, CCDC25, RNASEK, RHOA, ASAH1, UQCRB, AKR1A1, RIC8A, CXCR4, CHMP2B, YWHAQ, PGAP6, IRF7, BCCIP, BAG6, COPS6, DALRD3, CCNQ, NAA38, CCDC90B, OGFR, TKT, SOCS3, DNPH1, C12orf75, IMP4, SELENOF, TZMP1, UBA1, ALDOA, HMGA1, ACTB, FAM117A, SEPTIN7, RPL23A, TRIAP1, CGGBP1, LSM4, NUDCD2, ARHGAP9, TINF2, RPLP2, TNFSF8, CNN2, S100A6, PAPOLA, H2AZ1, OST4, SH3GLB2, TADA3, RPL7A, RPS3, MAP2K3, RPL18A, LIX1L, PGRMC2, NDUFC2, TRIM27, GABARAP, GRPEL1, MICOS13, BTN3A2, VPS72, MAF1, ADH5, MESD, GRK6, BORCS7, SLC35F1, CERS2, ATP5F1A, CD2BP2, NDUFA3, JUN, IFT25, VEGFB, COXFA4, UBLCP1, C1QBP, PRR14, RPS16, MRPS2, SMARCB1, SET, TMEM107, RPS21, SERF2, CD27, TOMM6, EID2, BHLHE40, GALT, UFC1, TCOF1, RPL17, LDHB, CNDP2, MRPL52, XAB2, BLOC1S4, UBE2L6, IDH2, ANXA2, TRAP1, UBL7, ABHD14B, PITHD1, CSRNP1, RAB5IF, EBAG9, ADISSP, API5, TMEM238, TWF2, C11orf98, HLA-E, RASSF1, SRGN, HMOX2, ID2, HNRNPA1, PSMA2, TEX264, DGCR6L, RPL10, MMGT1, TNFRSF4, DAP, LIME1, ANAPC13, MED30, PIGC, ANXA5, HLA-A, CHMP1A, TECR, ELOC, RMP64, RWDD3, C11orf58, EIF4A1, RPS11, SEC11C, MRPL9, SELPLG, REX1BD, UROD, TPGS1, DMAC1, VKORC1, ARAF, BUD23, COPS9, MTA2, XRCC6, EXOSC8, ZC3H15, HSP90AA1, TXNIP, NUDT22, ANKRD55, TMA7, RALBP1, NDUFS3, GCHFR, YWHAB, FAM162A, SEC61G, YIPF3, CPSF1, PLEKHJ1, MED10, ARF6, DYNLL1, CIRBP, TMBIM6, HOXB2, NUDT2, CHPT1, AKT1, ALOX5AP, RPS14, WDR45, YIF1B, SNRPF, ESD, SLIRP, BZW1, FBL, RPL36, G6PD, PEX16, ACTR1A, S100A10, EIF4G1, SNRPG, RARA, ATP5MC3, H4C3, LTA4H, MRPL37, CCT2, STEAP1B, NOC2L, CIZ1, LAT, SDHD, ARL8A, TMED10, JTB, TOMM7, PSMB10, ATF6B, ANXA6, IL2RG, STX4, LSM7, HAUS4, DNAJB1, CGRRF1, TFAM, MAP3K13, DCTN2, RPS6, STT3A, CUEDC2, NDUFS6, RSL1D1, ATP5F1D, IFI35, CYBC1, RPL35, IER5, RPAIN, C12orf76, RP9, VAMP8, C1orf35, VASP, TWF1, REST, NDUFA5, PMVK, ZNF664, CCDC124, CD52, COMMD8, HNRNPA0, PFDN2, CHCHD10, BCAS2, CTBP1, PIM1, HOPX, GIPC1, ALKBH7, RPSA, P4HB, PPIE, ISCA2, SSR2, CD7, EIF5A, RPL38, LSM1, SARAF, MTFP1, NOA1, DLGAP4, SNRPN, METTL26, C16orf54, MFNG, FTSJ1, LSP1, SOD1, UBA52, TRNAU1AP, ZNF511, PSMB4, PSMB6, PHF5A, DENR, PFDN5, RRP36, PMPCA, ARL5A, ABCE1, IFI27L2, CISH, MMP24OS, TOMM5, MRPL18, TALDO1, PTBP1, EIF2B1, NENF, PFDN4, UBB, CD320, SSR1, NAAA, IER2, KDSR, TMX1, TMEM208, TXNDC12, GGA1, RGCC, ARL4C, NSMCE3, ANAPC16, RTF2, PABPC4, RPLP1, SRP19, PRMT1, SIVA1, SNAPC5, CEBPZOS, LAIR1, PPM1G, EIF1AX, ATP5MC2, SRI, SIT1, KLRB1, OOEP, CMTM3, RGL4, EIF3H, SH2D2A, CSTB, TMIGD2, GAPDH, EMC4, NDUFA12, RNF130, ARLN, SDHC, LAMTOR5, FKBP11, WDR1, RHOF, NDUFB4, HNRNPH2, C14orf119, NDUFAF8, RWDD1, PRR13, RAC2, AQP3, MRPL55, OCIAD1, BST2, RABAC1, MSN, RBCK1, DRAP1, GPSM3, GIMAP2, HINT1, SERP1, ADTRP, DHRS4, POLR2J, JAGN1, TLE5, DNTTIP2, ATP6V1F, FAM204A, TOMM40, CD3D, ATP5ME, SRA1, PGK1, NHERF1, RNF139, CHMP2A, POLR1D, PEBP1, BBIP1, CIB1, SMIM20, MRPL40, PAGR1, COX7A2L, ARL2, PSME1, NSA2, FERMT3, GSDMD, DNAJA2, HEXD, TXN2, GIMAP1, COPZ1, RPL3, HSPB1, LY6E, ETHE1, PTP4A2, GTF2F1, SKP1, CAPN1, HEXB, RTRAF, NDUFA11, DCTPP1, PPT1, CLK3, ARPC3, TMEM167B, MRPL11, WDR74, CIAO2B, DDA1, TMEM18, YIF1A, AGGF1, TMEM59, APMAP, MRPS10, RER1, TPT1, SASH3, NDUFC1, CCT7, PFDN6, DYNLRB1, RPL31, MKKS, FAM50A, UNC119, EPN1, LRP10, APH1A, RPUSD3, POLR2C, TUBA1B, MTHFS, COX14, MKNK2, RPLP0, CAP1, GUK1, RETREG2, FGFR1OP2, ITGB1BP1, PRRC2A, TBC1D20, AP2S1, CENPX, SFT2D1, PQBP1, RGS10, ELP5, NUCLEOLIN, SLC25A6, SUB1, EFHD2, RPL13, SLC25A39, APRT, H2AX, PRPF31, SRP14, LYAR, PGLS, ZGPAT, APPL1, SNF8, TAF12, RNF166, EPHX2, RBM42, NRBF2, RNF126, HSD17B11, RAB8A, SRM, PA2G4, GSTO1, DDRGK1, EI24, COX8A, EIF3D, MRPS12, RPL18, BET1L, EXOC7, EIF2S3, ACTR10, YBX1, RANBP1, MRPL28, CLEC2B, BAX, PSMD8, BCAS4, NDUFS2, APOBEC3G, NDUFB1, GFUS, RPL39, RHOG, H1-4, TIMM9, FAM120AOS, MAGED2, U2AF2, NDUFB7, NMI, PDCD10, CST7, H1-2, MED28, CCT8, UBE2J1, EIF3K, CITED4, PIGK, CNOT7, RPL7L1, RAB5C, CFAP36, KRTCAP2, PET100, TPD52, ZNF302, SUPT4H1, HLA-C, BLTP2, ZNF146, TMPO, NPC2, PSMD9, ANKRD49, GRINA, GADD45GIP1, NDUFS7, LAGE3, CYCS, C1orf162, POLR3GL, SURF4, COA3, EIF3F, GNAS, DEF6, ATP6V0C, SIGMAR1, MIEN1, TBCB, LIMD2, ZDHHC12, CUTC, TFDP1, MRPS7, NUDT5, NFKBIA, GLRX, RAN, NDUFA1, PSMG4, NONO, AP2M1, PLRG1, PRPF38A, BAG1, CYC1, EMP3, HAX1, GLIPR1, TMEM179B, PSMA7, POLR1H, KDELR1, NDUFB5, LBH, HADHA, GET3, MYC, PRPF6, DNAJC9, SCP2, ZFP36L2, FYTTD1, SF3A2, ATP6V1G1, PLD3, GCSAM, PRNP, EEF1E1, RNF220, SHFL, HDAC2, NFU1, IK, DOK2, CYB5R1, KLHL9, SEC61A1, MAP1LC3B, COPE, SNRPA, SSNA1, YWHAH, IGSF8, XBP1, PBX2, MRPL14, GYPC, GPI, TSPO, TRAM1, MCRS1, VAMP2, NUDT16L1, LMAN1, TMEM35B, ARRDC1, SLC25A1, H2AZ2, MLX, PTOV1, GLO1, BABAM1, A1BG, UQCRFS1, RNF6, DBP, SIGIRR, PGP, RPL6, AIF1, RBM38, VMA21, WDR6, KCNA3, CARD16, PNRC1, PLAC8, METTL5, HMGN2, NTMT1, SSR4, SGSM3, PLP2, TMUB1, PSMD7, PAXX, ATP5MJ, MAT2B, MRPL48, UBE2I, H1-3, GTF3C6, IDH3B, NME2, CDK9, TAF7, TNFSF12, TIA1, PLCB2, TUBA1A, VTI1B, VPS29, RPL34, HDAC1, MAP2K2, DUSP1, LCK, ZNF217, TSSC4, GTPBP6, MPG, DRG2, TUBB, MRPL34, ATXN2L, USE1, EIF3E, TRIP11, EXOSC6, CPNE3, TRABD, VMA22, STUB1, MIF4GD, SPCS3, ZNG1A, GNB2, MYD88, RPL36AL, RNH1, RPL22L1, RANGRF, RPL5, LMAN2, ODC1, MAN2B1, MTLN, EAPP, PLEKHB1, PPM1M, CCNI, FAU, RAC1, SRSF9, FOS, ANKRA2, SF3A3, BEX4, TAPBPL, SRP9, TUFM, METTL17, H3-3B, C1orf122, RPL11, ZFAND1, HSPA5, ARF3, POLR2F, UBC, MRPL57, VPS36, LAMTOR1, RPS28, PPP4C, TMEM50A, ORAI1, COX6B1, PSMB9, RPS29, KDELR2, UQCR11, ARPC2, MRPL54, ATP5F1E, PLAAT4, FSAF1, EIF3L, PSMA6, ATP5F1B, CCT4, ESF1, NUCB2, FCGRT, ETFRF1, NXPE3, TMEM141, PABPN1, ATP5PO, MRPL33, RPL4, SSR3, RING1, NOP53, TUBA4A, MRPS15, FXYD5, SMIM26, RAP2B, RPL14, SPINT2, FBXO9, GABARAPL2, MCRIP1, PRDX2, ORMDL3, ARL6IP1, CHURC1, MRPS21, CCDC85B, RBMX, RPL22, KXD1, CSNK2B, EVI2A, CAT, HIGD2A, SLC35D2, PSMB5, ACTN4, STAT5A, TP53I13, PEF1, IER3IP1, SELENOM, SS18L2, FLOT1, PNP, FAM32A, ZNF706, BAG5, PSENEN, ERH, GPR108, MRPL21, STOML2, UBA3, SSRP1, PSMA5, PSMB8, PFDN1, GRSF1, SPN, LCP1, EEF1G, EIF2A, MAPKAPK3, EIF2S2, HSP90AB1, FRG1, GTF2H5, MIB2, SPAG7, TSNAX, COX5A, HSPD1, NIPSNAP1, THUMPD1, PNKP, C9orf78, RPP21, AKR7A2, UQCRC1, ZFP36, MFF, IGBP1, VDAC3, FMC1, ATP6AP1, ARL6IP5, BTG1, CARHSP1, RDH11, JUNB, RAD23A, SNU13, MAP4K2, EIF1B, USP1, NDUFA13, RPL7, ZSCAN18, POLR2G, ZSWIM7, S100A4, HNRNPDL, DUSP12, CCS, ERG28, RNF181, EIF3I, MRPL43, SRRM1, ABHD17A, GPS2, AIMP1, LSM3, SDHAF2, SNX5, EEF1D, OSTM1, RPS15, COPS3, UBL5, DNAJC19, GSTP1, PIN1, ARFRP1, ECI1, YJU2B, TUSC2, DNAJC8, PTMA, BEX2, RBIS, NDUFS5, DNAAF2, SORBS3, PIN4, SMIM19, RPS27L, ISCU, PUF60, PARP10, NPM1, ARSA, ATP5PB, EVI2B, GIMAP4, RNPEPL1, EEF2, TNFAIP3, MRPL58, LY9, CLTB, FKBP8, DPY30, MMADHC, SELENOH, TMED2, EIF4B, HERPUD1, HSPA8, POLE3, POLD2, OXLD1, SNRPD2, RPS15A, RO60, RPL37A, CTDSP2, HOOK2, LDB1, BCAP31, POLR2K, YDJC, PRELID3B, PKN1, GSTM2, CCT5, CD48, MRPL20, NDUFA7, DUS1L, SVBP, RPS10, CD63, LYSMD2, COX16, RBM3, ETFB, COTL1, CCDC92, ZNHIT3, ZNF639, HACD3, RAB18, H1-10, BRIX1, DEGS1, SH3YL1, RPA3, DAD1, CACYBP, ARF1, NR1H2, MOAP1, TSR2, CYP4V2, NDUFB3, AGTRAP, PURA
Column: CTM2-15-e70518-s001.xlsx-fm_cd4_ctswVS_0ely_2-Supplementary_Table_S7_Complete_list_of_differentially_expressed_genes_DEG_upregulated_in_CD4_CTSW_T_cells

Genes (1074): COQ10B, MT-CO2, CD2, CEP57, RIPOR2, SLC9A9, GLOD4, CSNK1A1, DOCK10, HM13, EMSY, HSPA9, ZNFX1, NOL8, MAPK8, SDHB, CCND3, ERO1B, GPRIN3, RBM17, NCBP3, MED4, SAE1, SLC25A32, CDC123, BCL3, NASP, HERC5, MCMBP, CD82, ANKRD28, AGPAT3, TTC17, SMNDC1, NLRC5, MAPKAPK5, KMT2B, AUH, CBLB, USP34, PSMD6, KAT6B, ALG5, LRRC8B, GRIPAP1, TPGS2, KDM6B, UTP23, MYSM1, SPTY2D1, MBP, VPS37B, MBD4, CDC27, VPS4B, ERAP2, PDLIM5, MSI2, GABPB1, TMEM106B, TMEM248, CCDC47, MLLT6, ZNF44, KLF12, ISY1, STK25, SRP54, ZFYVE28, CCDC82, CA5B, CHKB, VPS26C, ETFA, FYRD1, PPP2R5C, DCAF5, TAPBP, IQGAP2, MOB1A, MORF4L2, ATAD2B, RASSF3, SACM1L, BAZ1B, TMEM243, NBN, GATAD2B, APOL6, DYNC1LI1, ZBTB24, KDM1A, ANKHD1, CCNDBP1, TET2, STIM1, RFX3, HDAC4, PRKRA, JAML, CDKAL1, STK38, RHOT2, TNIK, NBEAL1, DNAJC1, BCR, RNF138, URI1, KDM6A, BLOC1S6, MT-ATP8, SRCAP, TSPAN5, ATP13A1, RBM39, RSBN1, NUP153, DRG1, AP3D1, NFRKB, RBBP7, EHBP1L1, BCAS3, YEATS4, RBMS1, PHACTR2, SRP68, LLPH, HPS1, LHPP, FMNL1, CBFB, RTCB, HSF1, ATXN7L3B, CLASP1, BIRC3, DNAJA1, USP39, NARS1, SDHA, SMC4, LRBA, CCDC88C, EMB, NCOA2, ATG16L1, TFG, BBS2, ARHGAP30, OS9, SLC66A3, FAM111A, FOXP1, SETD3, FRA10AC1, ZDHHC20, UPF3A, SLC39A8, SMARCA4, RNF168, JAK3, DDX18, ADK, MRPS27, PTPN11, HNRNPA3, NSF, MYO5A, MCM3AP, NFATC2IP, MAML1, PTPRJ, PRKCA, PTDSS1, SNRNP40, CCSER2, MPV17, PTPN7, TPM4, SKAP1, TBC1D4, SYS1, ATG3, ZNF644, STIM2, KTN1, MRTFA, MT-ND2, ZNF292, DOCK8, LPP, HUS1, CHLSN, OXCT1, ARIH2, GDI1, RUFY1, BMAL1, BRD2, MAML2, FHIP2A, INTS6, UQCRC2, NEK9, RHBDD2, RAD50, KIAA1143, LPXN, TXNDC15, ZBTB20, IQGAP1, MAP2K1, ZEB1, RHOH, ELF2, ZDHHC6, TSHZ2, PTPRA, RREB1, ZNF831, TTC33, TTC9, SLCO3A1, CEMIP2, RSBN1L, PDXDC1, BTBD9, ESYT2, RBBP6, RICTOR, FNTA, ARID4B, TAP1, DPP7, MXD4, SMARCD1, LYRM2, DHX29, ZNF431, TXLNG, CDC14A, ATP6V1E1, SHKBP1, CWC22, SH2B1, TCF25, STAT4, PACS1, PLCL1, TMEM181, SMAP1, CREBBP, TBC1D22A, TNRC6B, MT-ND1, RPS10-NUDT3, STAM, ERCC3, ACLY, RNF44, SMG6, RABEP1, ARID5B, SP140L, EPSTI1, NUP54, JAK1, P2RY10, C22orf39, INTS10, ACTR2, UBE2E3, SCAMP3, CENPK, CD74, CENPT, MT-ATP6, TTC3, EEA1, YPEL2, SYNRG, TTN, AKAP8L, NIBAN1, PARVG, SART3, WNK1, PLEKHO1, TOPORS, DDX39B, FYN, ATP8A1, TMEM154, GNL3, TNFRSF25, ARPP19, WWOX, UBTF, ECPAS, ARHGAP15, CREM, ANKRD13D, BROX, GBP4, BIN3, PIH1D1, NOP14, PRPF39, ERCC6L2, METAP2, PRKD2, TGS1, NPTN, ALKBH5, MAP4K1, CAMK4, ENO2, CROCC, RORA, ATP2B1, SUMO1, CYB5R3, EIF5B, CLN5, PPP6C, TIAL1, MAT2A, ARHGEF3, CNOT6L, MED6, COG5, EXOC5, PSMD11, PRIM2, KDM5A, CDC37L1, SYNE2, DDX46, ST3GAL1, MT-ND4L, SSBP3, ELF1, LFNG, RAB21, PPM1K, ATPAF1, PRCC, ARL16, NUDT3, SRSF6, BRWD1, PPP1R16B, EWSR1, PRPF18, EIF5, UBE2L3, PRKCB, RBBP4, SLK, LRRC8C, SLC38A1, ICOS, WASHC4, C6orf89, TTC19, LPGAT1, MORF4L1, TBC1D10A, TRIM38, ZKSCAN1, CAMK1D, DRC8, EMC3, SMU1, AFF4, FOXN3, CEP85L, IFFO2, CDK13, LTV1, OTUD5, FAM241A, TIMM23, SUZ12, CPD, CPQ, MXI1, THOC2, SNAP23, TRAPPC9, SFI1, SBF2, DERL1, PHF1, PTTG1IP, NKAP, DELE1, USP3, ISCA1, PTBP3, PIK3CA, EIF4E, HEXA, DOCK2, DCAF11, ARL15, LARP7, PSTPIP1, RABGAP1L, EML3, SRSF7, DDX17, ATP9B, PPP1R15B, GTF2IRD2B, PAN3, DIS3L2, ENSA, DNAJC2, BTG2, MX2, CDK5RAP3, SMURF2, FBXO7, SNX19, CD5, RPN1, CSNK2A2, PTPN18, CHORDC1, CCPG1, CALCOCO2, TC2N, IKZF5, EDA, LSM12, RELA, LMTK2, NBR1, IRF9, AKAP17A, PRPF8, UHMK1, ANKRD36C, RFFL, RIC3, SUSD6, TRIM4, DIDO1, ADD1, XAF1, NDUFV3, MAP3K1, AIDA, PSMF1, LRPPRC, EXOSC10, FDFT1, ECE1, SPTBN1, DNAJC15, TCIRG1, IDI1, CIAO1, LYPLAL1, SELENOS, NECAP2, UFD1, DCTD, URM1, IDS, ACIN1, PHF11, ANKRD44, ZNF106, JMJD1C, SUPT7L, PSMD2, UBE2B, RBM23, SPIN1, DHX36, RAP1GAP2, HIBADH, ZFP36L1, HELZ, MAGT1, RNF213, TRAT1, VPS51, DIP2B, ERO1A, OSER1, TMEM43, YIPF5, RAD51B, SQSTM1, XRCC5, ZNF737, TMED5, KLHDC2, ARHGEF1, TXNRD1, PLEKHF2, MNAT1, PSD4, MRPS6, ZNF484, HAGH, ACAA1, CYLD, PIK3R5, DDIT3, WDR26, ITFG2, ZBTB4, CDC42SE2, PGGHG, ARID1B, ACAP1, SKIC3, CBX5, DYNLL2, VTI1A, THRAP3, SGMS1, SAMD9, VPS13B, NEK1, PPIL4, CPNE1, DPP9, SUPT20H, NUMB, VPS26A, MED13L, AAK1, STXBP5, TTC39C, ERP44, STX17, ARB2A, TERF1, DYRK2, DAP3, FBXL4, MT-CYB, LAP3, DENND1C, EXOC4, RAB14, ECI2, BLTP1, INPP4B, USP15, DHX30, STAT6, SERINC5, PCID2, CD44, HEBP2, MPHOSPH9, AGTPBP1, GTPBP4, PIKFYVE, CRBN, TRAF3, MT-ND5, SNX2, SRSF1, TBL1XR1, PRKCSH, R3HDM4, PCMT1, CD28, CEBPZ, NAE1, RASA3, CCNT1, ASF1A, JADE2, CFAP20, ANKRD11, ERCC1, ZMYM2, RPS6KA1, TULP4, LEF1, MOB3A, BTF3L4, SMG1, HEXIM1, SCAF8, BIRC6, VOPP1, TMEM131L, DNMT1, ZNF10, CLSTN1, NELL2, SORL1, PDCD6, EPS15L1, DLD, NCOR2, ING5, UGP2, ORC3, RRP1B, PAM, SUGT1, FAM76B, ITFG1, HERC1, PPP4R3B, ZFAND3, ZC3HAV1, POLR2B, PAIP2, SH3BP5, HLA-DPA1, SPECC1L, CCM2, SH2D1A, TAF11, CDC50A, NMT1, SARNP, CLK4, SIAH2, NFE2L2, TRNT1, POLDIP3, ERGIC2, PRPF40A, U2AF1, SOS1, SMYD3, SUPT3H, WASF2, STXBP2, ELK3, EPB41, HLA-DPB1, SPIDR, LYPLA1, FBXW5, ABCC1, CLK1, OGA, MPPE1, SRFBP1, TRIM26, SCAMP2, YARS1, PSMD13, HYCC2, AP3S1, PTPRC, ELMO1, RUNX1, UBE2K, ADGRE5, PIAS1, KMT2C, HMGN3, VHL, CAST, CARD8, MAPKAPK2, EPC1, CAPZA2, GNAI3, UTRN, APBB1, KAT6A, IRAK4, DYRK1A, LSM14A, GLUD1, ANKRD13C, STK26, IRF3, SLFN5, COPG1, PWP1, CD4, PPP1R12A, RASA2, ANKH, PITPNC1, ESYT1, NSFL1C, GNL1, NADSYN1, PHTF2, ERGIC1, SAP30BP, WDR70, ARID4A, UBASH3B, NMT2, SRPRA, MBNL1, UBR2, KANK1, PYM1, THAP12, FOXO1, STRAP, HMGB1, NIPBL, PSMG2, GPBP1, SUCLG1, CDV3, USP11, LAPTM4A, IFNGR1, IKBKE, CNOT8, TARS3, SECISBP2, DECR1, ZBTB7A, ORC4, ATXN7, HADHB, NR3C2, PRRC2C, CD53, RB1CC1, ATP6V0D1, SKI, TCF12, FLNA, DPYD, SESN3, GNPAT, UBE2J2, RBM4, BRAF, KANSL1, CRTC3, IL10RB, TNFAIP8, STK39, MT-CO3, SYTL3, DCAF15, FBRS, AUP1, ATXN1, UTP18, MT-ND3, PTPRE, CUL4B, RRN3, PAK2, NSL1, RPF1, RAPGEF1, FBXO11, OAS2, TIMM8B, NPAT, SLC3A2, FDX1, BDP1, UBE2G2, CSNK1G2, CXXC1, LRPAP1, PPP6R1, CUL3, ADSL, HNRNPH3, CMTM6, MIDEAS, FYB1, FKBP3, MT-ND4, ZNF407, SP3, PMPCB, APOL3, OSBPL8, AKAP13, PGS1, ZHX2, MYLIP, DNAJC21, LY75, SNX6, RBM33, YY1, PUM1, AP1G2, NSUN2, CCR7, VPS26B, USPL1, IFNAR1, CYTH4, ATL3, TMEM263, PPIL2, SUDS3, ADPRS, MVP, MYCBP2, STARD7, CCDC91, PLEC, ZC3H8, SMC3, ZCCHC8, PAIP1, COMMD3, ZAP70, ACTR3, CASP8, ANXA11, COPS2, EXOC8, KLHL28, CYRIB, NCK2, MTDH, NOP2, TLE4, SMIM7, PANK2, CTSC, PTBP2, IMMT, PRKCH, VRK3, SMARCA5, HMGXB3, FAM13A, MAN2A1, NARF, TMEM259, MTPN, CLPTM1L, BRD7, TASOR, SPEN, SAR1B, CASK, SECISBP2L, FBXO32, EML4, SMARCE1, CCNL1, PPP2R1A, SUPV3L1, PPP6R3, CAPN2, MOGS, MRPL42, ERI3, ALG13, ZNF160, PHF21A, LIMS1, CWC25, LEPROTL1, MGRN1, ERVK3-1, ITM2A, ELOVL5, FAM107B, AZI2, PARP1, MON2, DDX50, ZC3H12A, RAPGEF6, LPIN2, VGLL4, SP140, GFPT1, PGGT1B, ZNF766, THEM4, RPP30, ERN1, DYM, ZNF143, NDUFA10, PAG1, KDM4C, EIF2AK1, CDC40, KLHL36, LDLRAD4, EGLN1, PUM2, PDE3B, CTR9, KLF13, CTC1, TLK1, MRPL38, GATA3, SRSF11, TMEM165, MLLT3, GMCL1, KRI1, AP5Z1, OGT, YLPM1, NAA25, FXR1, ZNG1E, NT5C, SLC38A10, RNF149, ZFPM1, MDFIC, NFKB2, SNX20, MFSD11, WRNIP1, MRPL47, TRABD2A, ACADVL, WARS2, IKZF1, TRIM44, JOSD1, MAP3K5, MOSMO, SBDS, SCAI, DPH1, SNX29, OSBPL3, GOPC, PYHIN1, COPB1, ZMYND11, APTX, EIF4A3, ANKRD12, XPO4, ARFGEF1, MTCH1, ARHGEF18, CHST11, UTY, NDUFA9, SENP5, SYAP1, PEX14, CD247, POM121C, PDCD4, YTHDF2, HMGB2, PRKAR1A, TSPAN18, CAAP1, CSGALNACT2, PHF20, IL27RA, TRMT10C, UPF3B, SUN2, BCL11B, SLC4A7, CYTH1, ARHGEF7, MAP4K4, ARRDC2, SMURF1, FNBP1, MGAT5, SP110, STK4, SIRPG, EHMT2, GNB1, CHMP3, SEC16A, LSM8, PELI1, PRPF3, TPP2, GAPVD1, IRF2BP2, TMED3, PDE4D, PLPBP, RNF38, SCML4, STAG1, HIVEP2, ITK, SLC35E2B, WDR82, AKT3, SAFB2, SPSB3, USF3, ASH1L, KRR1, CNST, SIRAL2, NBPF26, TES, HK1, NGDN, GRK2, MT-CO1, TPR, NMRAL1, TMC6, DGUOK, PARP8, UBE2Q2, TBC1D15, UPP1, R3HDM1, CELF2, ZNF276, FBXW2, TMX3, MIA3, C6orf62, SUPT16H, RASGRP1, ABHD13, CD69, NR4A2, SREK1IP1, PLEKHA1, ATF4, CRYZL1, EIF2AK2, UCP2, NFAT5, GRAMD1A, HNRNPD, PREX1, DDX24, PITPNB, CDK10, SMCHD1, COP1, ANAPC4, ARF4, PSMC6, HNRNPL, CBLL1, CAMKMT, SSH2, UBR5, WDR7, BACH1, DCAF10, NR3C1, FAM53B, SLC25A12, EIF4H, DENND4A, RNF157, PCNX1, SLC38A2
Column: CTM2-15-e70518-s010.xlsx-fm_cd4_ctswVS_0late_1-Supplementary_Table_S8_Complete_list_of_differentially_expressed_genes_DEG_upregulated_in_CD4_CTSW-_T_cells

Paper: PMC12623151 (part 1 of 3)
